Paper: PMC2896383
Gene lists read by software from the paper's tables and supplementary files (Rummagene). Names were converted to human gene symbols, whatever the organism studied; row order is not kept.

Column: v1.xml-Table_1-Gene
Genes (11): SERPINE1, FGA, TF, PROS1, FGG, PROC, F11, CPB2, FGB, THBD, TFPI
